Source: Rummagene, which extracts columns of genes from supplementary tables. Genes are given as human symbols even where the study used another organism, and not in the table's order.

Genes (8): CCL8 CCR10 CXCL8 KIT NCF1 PPBP VAV1 VEGFD
Column: peerj-07-7900-s010.xlsx-Sheet1-Unnamed_1
Caption: The raw measurements are available in Datasets S1–**S3**  Raw data for the RT-qPCR of randomly selected DEGs (Fig. 4)  Click here for additional data file

Genes (9): CCL8 CCR10 CXCL8 GAPDH KIT NCF1 PPBP VAV1 VEGFD
Column: peerj-07-7900-s002.docx-0-Gene
Caption: endogenous control, and the specific primers used in the RT-qPCR assays are listed in **Table S1**  qRT-PCR Primers  Click here for additional data file

Paper: PMC6812673
